Paper: PMC9970996 (part 2 of 2)
Gene lists read by software from the paper's tables and supplementary files (Rummagene). Names were converted to human gene symbols, whatever the organism studied; row order is not kept.

Column: Table_1.XLSX-S7b-Supplementary_Table_7b_module_hub_genes_from_WGCNA_co-methylation_module_brown4_-_node_table_with_stringdb_identifiers_resulting_from_the_final_STRING_network
Caption: to the nodes of the final PPI network for each module is provided in **Supplementary Tables 7A–D**  Click here for additional data file
Genes (508): ZNF628, VWCE, RAB4A, ALKBH8, ATP6V0C, HLF, ACTA1, CIZ1, C1orf94, MTFR1L, POPDC2, KRT18, RPL6, TERT, PRAC1, SCNN1G, MAF, IRF6, PTPDC1, LIME1, AKNA, HYPK, GALNT9, NDRG4, RAC2, ZBTB47, RPL41, TCF15, LIMK1, POLD3, TIMELESS, GCM2, SLC5A6, CSMD2, ADGRG1, TTC38, SPR, MYO3A, SLC25A35, CTSA, GNAT1, SLC8A1, FXYD3, PYY, KIRREL2, COL18A1, MTO1, NOS3, CCDC134, ZNF48, CORO7, CHURC1, EPB41L5, RARA, ITPRIPL2, VPS50, MLPH, ZSCAN10, SHTN1, ASB16, ZNF737, KCNQ4, CDC37L1, HEPN1, IL36G, MIF, ZNF516, SLC25A10, CAST, FUT2, FGFR1, VSX1, CBARP, ATG2A, SPG7, GFM1, FXYD7, SERPINE1, NEURL2, PGLYRP2, ANKMY1, GALNT1, AMBN, RHNO1, NEUROG3, CCDC85A, NKX2-6, PAXX, KRAS, DIPK1C, ZNF512B, ALX4, MSC, BTG3, HOXD12, SKOR1, FXYD5, CPSF4L, SMARCE1, FFAR4, PLTP, UGT2B7, LTBP3, MRPS34, GALNT10, PTGFRN, ADORA2A, NHLRC4, RHOD, SNUPN, MYRF, CCDC154, UMODL1, RUVBL2, SLC15A4, SLC7A7, ATRAID, PRTFDC1, TAGLN2, NEXN, TSLP, VENTX, BLOC1S3, CYP4A11, SPEM1, VPREB3, ORAI2, LYPD6, LSAMP, ARAP1, TMEM52, BCL9L, CHST15, TMEM98, MOB3C, QNG1, SLC38A2, HSPBP1, RLBP1, STUB1, OSGEP, CXCL17, HOXD11, GUCY1A1, CASP8, SDC4, CHRNA2, TGIF1, APCDD1L, MTX1, GPS1, ZNF17, CDC37, RNF144B, PXMP4, CAPS, TRIM26, ACOX3, IFNL1, FBXO10, KCNAB2, LRRC32, CPEB1, ST3GAL6, SLC33A1, TP53INP1, LRAT, TEX26, RHBDL1, EPS8L3, ASB18, HTRA4, NOX4, SRRT, SLC39A9, IFITM1, SLC5A5, DCTN1, ASXL2, RFXAP, ELOVL7, NAPRT, MCAM, ITGAV, ADAMTS10, LDB3, TCF21, VAMP2, ZNF621, RIIAD1, CHRND, CD5L, OR4D10, HOXA2, DLL4, NANOS3, PLEKHN1, ARHGAP23, ACHE, RFNG, PLEKHO2, MOCOS, FOXM1, AMT, ALDH3B1, C16orf54, C7orf33, ALX3, NCOA5, SYNPR, SMPDL3B, ZNF853, CD38, CA14, ADAM28, ZNF233, STC2, C1orf87, EPHX2, ANKRD63, C3orf52, NEUROD1, IRF5, NID2, LRTM2, ANKS6, CD9, KIF12, KISS1R, DEGS2, CTNNA2, LGALS3BP, SLC18A3, PPL, SWAP70, CPNE6, CD63, UBE2J1, FLVCR2, TWIST1, FBLN2, ZNF775, WFDC8, MLNR, HAPLN4, PLA2G2E, GJD3, PIP5KL1, SIX3, ADGRE3, MYOM2, C10orf120, BBOX1, CRYBA4, APEX1, GPR61, CHAT, PHLDA2, SLC35B2, KIAA0040, RBP4, CACYBP, IL11RA, NEK6, CEACAM5, CCDC85C, DLX2, NAGS, FAAP100, KDM6B, PRMT2IP, CHMP4C, C12orf42, TMEM100, BLK, MARCKSL1, METTL21A, TRIM65, COL1A1, CCL1, ENTPD2, CPNE2, ALDH1L1, RASSF2, CARD10, FBXO24, NXPH3, PRAC2, GGT6, CRLF3, GNG13, GPR63, TP53AIP1, OR4A47, ZNF70, TMEM9, SOWAHA, NKD2, PPFIBP2, CEACAM18, CCDC9B, GSK3A, CLEC12A, MOGAT1, BOK, CDH23, ANKRD65, PPP1R14B, SCAND1, PACS2, USH1G, GATA5, KIF1A, MUC1, NIPAL4, PARP14, OTOP2, PLD5, CCDC102A, GREB1L, RASAL1, SFRP4, RAB37, CACNA2D4, RERE, FBN2, PPP1R42, OR4E2, BTBD17, MFSD1, BRINP2, TSNAXIP1, RANBP10, ADRA1B, ANO9, GYS1, ARHGEF19, FAM110B, MRGPRF, TMC4, PANK4, PTH2, RGS22, WNT2B, LAMB3, NICN1, PPP1R21, WFIKKN1, APOC3, VPS39, SERINC4, LAYN, LPAR2, HHIP, RNF207, TRIL, DNMT3B, TYRO3, DDX1, ALDOA, SHANK1, ITPRIPL1, CHURC1-FNTB, PLBD1, RAB38, SNX22, NFKB2, TMEM135, ARHGEF15, PANX3, EPHB6, S100A4, EN1, TUBG2, ZMAT4, TNFAIP3, PTGER1, GNG4, CRB3, DDR1, TGFB1I1, ULBP2, HTR2A, KLK12, SPART, TF, RASSF6, PAICS, RIPOR3, TSPEAR, TIFAB, ADM2, SIAH3, PACRGL, GPR142, SYDE1, PTF1A, PPP3CA, NOD2, TGFB3, CPVL, KIF6, CCNJ, DMKN, USH2A, S100A7A, CDC42BPG, OGG1, PITPNA, HOPX, CTSE, NADK, BTBD18, CRYGN, FKBP2, NXPH2, SLC22A7, SLC19A1, SALL4, APCDD1, TFAP2A, ACSM5, GZF1, UGT8, KCNN2, C19orf38, ACSS3, THBS3, SLC48A1, GPRC5A, ATP1A3, PLA2G3, FBRSL1, MAP1B, RBBP8NL, PI3, PMEL, TRAPPC9, GATA4, SECTM1, MYADM, NR2E1, FAM3B, DNM1, SCYL1, SLC35H1, USP44, CDC42EP4, ABL2, CDK2, MYO7A, P2RX1, POGLUT3, PLA2G4D, PLXNB2, FLI1, PPAT, PTGDS, SLC16A8, SLC17A8, TMEM45A, SHISA6, CTSD, LGALS9, CCL17, SGIP1, MAP2, TRAPPC6A, MCOLN3, PRR29, RAPGEF3, NXNL2, PLPPR1, CHST3, ERH, ACVR1C, CTF1, BSDC1, ART4, CIPC, C1orf115, CCN2, ABCC10, ZG16B, BAZ1B, GPT, ADGRL4, LCTL, GBGT1, SLC22A6, MXRA8, ZMYND8, IL34, ANP32B, HAS1, FGF3, PODN, IGSF9B, EME2, MEGF9, OR10J5, ATG14, KANK3, OTX1, MRPL23, GFY, CD2BP2, KCNJ10

Column: Table_1.XLSX-S7c-Supplementary_Table_7c_module_hub_genes_from_WGCNA_co-methylation_module_blue_-_node_table_with_stringdb_identifiers_resulting_from_the_final_STRING_network
Caption: to the nodes of the final PPI network for each module is provided in **Supplementary Tables 7A–D**  Click here for additional data file
Genes (441): UNC13D, PRKCQ, SYNPR, KISS1R, SALL4, SCGB3A1, S100A7A, KALRN, SERPINE1, VPREB3, UBE2J1, PLA2G3, PRPH, CTNNA2, LRRC2, CRYGN, IFNL1, CLEC10A, ALPL, OSBPL7, GFY, LARGE2, RAB37, GRTP1, ADGRL4, EMILIN1, CYB561D1, FGF1, PRM3, RIMS1, LPAR2, APCDD1, HAS1, BRINP2, IFITM5, ADAMTS13, FAM43B, RAMP1, ZNF737, TNNT2, S100A13, P2RX3, SLC17A8, SLC16A8, S100B, CIITA, NEUROD1, IL12B, GPR61, GNG4, DPF3, ATP1A3, MYADM, ADGRE5, FGF10, CRB3, EPHX2, AKAP19, TNFAIP3, PPFIBP2, CSDC2, KIRREL3, LGALS3BP, TBC1D10A, TGFB1I1, SLC1A7, HSPBP1, DYNLT4, GPR78, NXPH3, PLTP, ABCA8, MSGN1, NOS3, RARA, LAYN, TF, CLPSL1, LSAMP, TM4SF18, RAB38, CPNE6, GNRH2, TM4SF20, TMT1A, CAPS, FBN2, STAC3, GALNT1, PHYHD1, MPP2, SHTN1, GLIS3, RPAP1, PHLDA2, GNG13, KRTAP29-1, SPART, CEP85L, MMP23B, EMP1, LAMB3, PRMT2IP, HES2, BICDL2, NAA11, CDH5, CRLF3, CSMD2, ACSM5, ARHGEF19, NPEPL1, MTX1, PRX, SYNE1, P2RX1, ACSS3, MSLN, ZNF844, PARP14, CDC42EP4, SRCIN1, TPRG1, SLC18A3, EHD1, FXYD7, SERPINA12, NEUROG3, C1QTNF6, RASSF2, UGT3A1, SYDE1, NIPAL4, C1orf115, NANOS3, HSBP1L1, AGTRAP, PXN, SLC22A31, CASD1, ASB16, COL2A1, SDE2, SLC26A9, DUSP2, TAGLN2, COL16A1, PPDPFL, GPR31, ABL2, UGT8, GAL3ST4, SFTPB, FBLN2, CD5, MSMO1, SLC13A3, GPR37L1, MYOM2, CMTM3, GPT, TEX26, PROP1, USP54, C1orf87, KRT83, OR10J5, LZTS1, SKOR1, CHURC1, PGLYRP2, HTR2A, SPTBN2, LMTK2, SHANK3, AKNA, ARHGAP23, NICN1, C1QTNF2, CHAT, TERT, CA14, NKD2, LTBP3, NAPRT, THRA, KCNQ4, TAPBPL, THPO, DNM1, KCTD2, SHANK1, FLVCR2, KRTAP27-1, ROCK2, RABEPK, PLEKHN1, PTH2, GRAMD2B, RHOD, NID2, COL1A1, SPATA13, GMNC, FXYD5, ACSL6, TTC38, NWD1, RPEL1, DMKN, NAV3, CAST, SGCZ, MYRF, CHRD, IL1RN, MUC1, TXNIP, CMKLR1, SLC23A1, ZMYND8, CMTM5, SYT4, SLC22A7, DDX1, HBA1, RNF220, MATN3, OR4A47, HLTF, TIGD3, NDRG4, HTRA4, TRPM1, ACVR1C, COL18A1, CFAP45, ST3GAL6, CHRND, DENND1C, TGFA, PDK4, LTBP1, CDC42BPG, PARVG, TWIST2, ANKK1, CD226, ARMC3, CCDC9B, ATXN7L3, RELL1, PANX3, PTGER1, TRAK1, DDX60L, METTL24, TGFB2, SLC20A2, ATP2B1, CCN5, SMARCE1, NELFA, LCTL, BTBD19, AMT, SLC39A2, SULT1C4, TMEM52, CPEB1, SLC35G4, NEUROD4, C1orf94, BLK, SEC22A, HAPLN2, ZNF775, ARMH2, LIME1, PRR29, PPP1R14B, ADIRF, CCDC134, KRAS, ZBTB14, C12orf42, STAT5A, LEMD1, PMEL, KIF1A, PIK3C2B, TRIM54, TLR6, HECA, PRSS48, VEGFA, CCL17, NAGLU, GRB10, PITPNM2, ASGR2, ADAM28, MXRA8, CEL, POLD3, NAPG, GALNT5, USP5, CXCL17, SLC14A1, TMPRSS5, SDSL, TMEM100, STC2, ALKBH8, C19orf38, DAPL1, TMEM63C, GPR35, PACS2, TGFB3, KDM6B, WNT2B, CPSF4L, CDCA3, SLC6A9, USH2A, ULBP2, SLC16A5, RNF207, EPHX4, ROR1, TSLP, NTN1, THUMPD2, GPR20, ACVR1B, HYPK, SH2D4B, ATG2A, ELOVL7, RIPOR3, ERBB3, TRIM65, CRYBA4, CIZ1, CDK2, STUB1, PDYN, RAC2, TTC7B, ANKFN1, KRT18, SGK2, THBS3, PPL, SPTB, PTPRF, GREB1L, ABCC10, BTBD17, CDH23, CHURC1-FNTB, CDH16, HEPN1, COL9A1, NOX4, DBN1, RLBP1, SLC48A1, ANP32B, CD44, ANKRD65, ASB18, NTS, RSAD2, DDC, ADGRE3, CD2BP2, EPB41L5, FLI1, PPP1R42, MYO7A, NELL2, HRH1, LRRC32, RBFOX3, RASSF6, CHST15, PAXX, SMIM19, SNX22, LDB3, OR51V1, WNT10B, FYCO1, AHSG, SFRP4, NHLRC4, RGR, ZBTB47, SERINC4, SLC5A5, SLC8A1, IL11RA, DIPK1C, IL10RB, CHRNA2, TMEM278, C10orf120, ST13, AGAP1, HPCAL1, STK33, PRDM1, PLK3, VWA5A, MTO1, USP44, TMEM215, PKD1L1, DPYSL3, ALDH3B1, HK3, RPL6, PLEKHO2, NCOA1, S100A1, SPP1, OCSTAMP, SLC22A6, GUCY2D, C11orf87, THY1, DOC2B, PANK4, IL36G, C5orf15, MYO3A, RIN2, ACSF2

Column: Table_1.XLSX-S7d-Supplementary_Table_7d_module_hub_genes_from_WGCNA_co-methylation_module_steelblue_-_node_table_with_stringdb_identifiers_resulting_from_the_final_STRING_network
Caption: to the nodes of the final PPI network for each module is provided in **Supplementary Tables 7A–D**  Click here for additional data file
Genes (588): DMTF1, PRAC2, CFAP298, EFHD2, ACOX3, PXMP4, OTUB2, VPS16, FOXA3, CDK11B, CCN2, CHAT, HSPA9, CSK, NDUFA13, RPL41, EBF1, MARCHF7, RASAL1, ANKRD63, CHURC1, ZSCAN10, VPS18, NT5C3A, NTAN1, SPATA13, NSMAF, COA8, CYB5R5, DENR, BLOC1S3, CPNE2, IGSF9B, ERCC1, RWDD1, MSMO1, ZNF641, CTSA, FOXC1, NID2, CORO7, TSSK6, AKNA, EPB41L4A, CEBPB, LYSMD2, NSMF, P2RX1, PIGL, ZNF516, DLX5, RUVBL2, SGIP1, GPS1, DCP1A, ZNF628, FGD6, EIF4A1, GYS1, FABP5, ASB13, FIP1L1, PPCS, CLSTN3, GCM2, YTHDF3, S100A4, MVB12A, SMPDL3B, CACNA1G, NUDT15, RAB38, HOPX, AUTS2, RAB40C, PPP1R14B, MDGA2, GNAT1, TMTC4, CRB3, BTAF1, ZNF621, SHPK, AP5B1, TLDC2, GRK4, PPIB, CARD10, DNMT3A, RERE, BAZ1B, WFDC8, CCDC85C, EPHB6, MARK3, QRICH1, KANK2, BUB1B, MAGI1, RNF187, CST5, HOXD8, HDAC11, FAIM, FAM234B, POPDC1, CEP63, PTF1A, TINAGL1, ACSS3, RPL6, SAXO6, TNFRSF17, PITPNA, CCDC102A, PPP1R12A, RNASEK, TRAPPC6A, VPS39, NR5A2, KLHL28, STK25, MAP1B, KCNS2, CPVL, FOXP1, ANKIB1, NXT1, SATB1, NKAIN3, ATRAID, DPF1, GRHL3, CNOT8, RAD17, GPR142, ALK, ASXL2, BSDC1, USB1, RASSF3, LTBP3, NIPAL4, CHURC1-FNTB, NEXN, YKT6, PI4K2B, BBS2, ZNF319, FUBP1, THBS3, METTL18, PCED1A, CYB5D2, POLR3E, BICDL2, GDF1, TUBGCP3, GGACT, ADGRL4, ARL14EP, FXYD3, MOGAT1, AAMP, PNKD, STK3, DERL2, CTNNA2, CAPN5, BCL2L11, CDV3, PPARA, SPEM1, SOX1, SNUPN, PTPDC1, SELENOW, ZNRF3, COQ8A, RAPGEF3, VPS50, GLI3, EPHB1, LRAT, PLA2G7, KIF12, LIMD1, SCNN1G, LPAR2, TSNAXIP1, PARVA, VPS37B, ATP4B, TYRO3, SLC5A6, PPM1J, CREG2, UBXN4, SNF8, METAP1, DLL4, RBM27, ZNF233, LGI3, MTX1, KCNG3, FAM3B, TF, ACVR2A, ZNF48, C1orf87, NOP14, SYNPR, ZNF446, ACVR1C, NOVA2, NXPH2, CHKB, VEZT, KCNJ10, OR51A7, FAAP100, RANBP10, ART4, CD38, CEP76, HIBCH, ANP32B, ATG2B, MRPL37, CDC37L1, GNB4, CAST, PLIN1, GATAD2A, ZNF667, TMEM131L, APEX1, NCKAP1, TMEM64, CYB5R2, IVNS1ABP, GLIS3, ADCY6, RALBP1, TCF15, NCOA5, MGAT1, FTH1, SLC17A8, KCNK4, KCNN2, RPL29, DCBLD2, B2M, TCF21, SLC14A1, LRRC3B, CD2BP2, SLC20A1, MTSS2, OR4A47, HDAC4, GSK3B, PPP2R5B, ATG2A, KIAA0513, CACNA1C, SLC19A1, OPALIN, UBXN7, ASB16, PPP1R21, DEDD2, GAD1, NOD2, MLNR, PTPN1, AUP1, MAPK8IP1, MAML3, MRPL23, NOL3, RFNG, ANK1, NRP1, RBP5, RCOR1, ZNRF2, UTP4, NFKB2, MAF, CCL1, CHCHD10, QNG1, ACHE, TMEM54, TUBG2, KRT9, SOCS1, CCN4, SIN3A, CGRRF1, ACAA2, PLBD1, ZNF513, SDC4, KIF3C, IPO11, ARRDC4, PLD5, ZNF512B, CCNE2, COASY, RFX7, HOXA9, OTOP2, RBBP8NL, ZDHHC1, SLC15A4, FZD4, BAG5, ZZEF1, PPP3CA, ZNF79, SLC2A4, PDCD10, KCNK1, USP43, IDH2, FAM216B, METTL21A, CCDC134, CTSE, ERICH2, KCNQ4, ADRB2, MIS12, TUBB4B, GSTM4, ALYREF, SLC39A9, SLC25A10, TUBA1C, TRMO, USH1G, NAB2, SCYL1, EN1, GREB1L, DCAF10, SLC45A2, TCF7, ANKRD13C, KLK12, LRRC32, DLX2, CCDC154, RAB4A, ZAP70, MARVELD3, TAF9, C2CD3, TMEM196, SCAF11, BAIAP3, TMEM43, ZMYND8, PPP1R12C, ALX4, HSPBP1, NFKB1, VOPP1, KCTD10, SMARCD3, GSKIP, MTO1, CERK, ANAPC13, TRMT61A, ADGRG6, TRIM3, MAP2, MTHFD2L, FGF3, ORAI2, HIPK4, NOX4, SCG3, LAMA5, JUN, ZMAT4, PLEKHA6, GALNT9, CCDC85A, TTC38, RBM12, SEL1L3, TIFAB, TMEM230, COXFA4, RSPH1, VAPB, TMEM98, SPG7, KCNH4, TPR, UBE3B, NCOR1, FIRRM, OSGEP, RABEP2, CST6, NMU, FTCD, WNK4, PSTPIP2, CTNS, AP3B1, CHTF8, DCTN1, COX10, POLD1, SLC33A1, ERH, C16orf54, SSTR4, MAT2A, CDC37, CHCHD4, SHTN1, CDK11A, PRDM10, ATP6V0C, ATG14, SLC68A1, MXRA8, FCAR, LYPD1, PGLYRP2, ARHGEF19, CRTAP, IFITM1, BACC1, FUT2, ADGRE3, STC2, SPEF2, SLC25A13, ZNF787, CDC42BPB, NAGA, TFAP2A, STK10, LEPROTL1, ZCCHC2, ZBTB45, MUC1, USH2A, PBX3, ALDH1L1, C12orf42, ZMYND12, D2HGDH, RBM7, MYOM2, VAMP2, CDH2, MIF, KCNMA1, STK33, ARSI, ANAPC11, VMAC, GJD2, TOMM40L, MYO3A, CPNE1, EPB41L5, CPEB4, EPGN, NEK6, AQP2, UNKL, DCAKD, SMARCE1, THBS1, OR13C3, FBXL20, RHOQ, APOC3, NAPRT, PRR29, PLTP, MCOLN3, ZBTB6, ZNF345, PPME1, HNRNPH1, NEURL2, SLC22A6, TOGARAM1, NMT1, SNX22, PRR7, ERBIN, CAPN7, CTSO, RETSAT, HMGN3, PLXNA2, PLXND1, FBLL1, HIF1A, CHPT1, CTSD, IMP3, LIMK1, NDUFA11, CHRNB2, HTR2A, LIMK2, CDC42EP4, ZNF74, ITGAV, APCDD1, NOS3, SYMPK, LHFPL3, HROB, SLC15A1, IFT56, SRRT, VSX1, ELMOD3, PLA2G4D, SAP130, HTRA2, GZF1, DNAJB5, KCNB1, TMOD2, ARHGAP12, IFNL1, BCL9L, GSK3A, TMEM52, PYCR3, PRAC1, BRINP2, PSMG2, ADCY5, GNB3, NIPSNAP2, PLEKHH2, PCDH17, IRF6, LYPD6, UBALD2, ARHGEF28, MLPH, NEUROG3, NDRG4, SLC25A12, KRIT1, SKOR1, BTG3, SLC18A3, GFY, MPP2, KLF1, NXPH3, CNOT6L, LRRC34, MATN2, RFXAP, SLC16A1, STAMBPL1, SERPINI1, C11orf71, POU3F3, ZNF598, ODR4, PYCR2, PTGFRN, CACYBP, ACSM5, LMX1B

Column: Table_1.XLSX-S8-Supplementary_Table_8_top_10_highly_connected_nodes_hub_nodes_of_STRING_protein-protein_interaction_networks_derived_from_hub_genes_of_the_CUD-associated_WGCNA_modules
Caption: to the nodes of the final PPI network for each module is provided in **Supplementary Tables 7A–D**  Click here for additional data file
Genes (10): NCOA1, CD44, NR3C1, CDK2, THY1, PXN, TGFB1, COL1A1, RAC2, ENG

Column: Table_1.XLSX-S8-Unnamed_3
Caption: to the nodes of the final PPI network for each module is provided in **Supplementary Tables 7A–D**  Click here for additional data file
Genes (10): CASP8, KRAS, CDC37, CDK2, ACTA1, SLC18A3, CD9, ITGAV, MUC1, FGFR1

Column: Table_1.XLSX-S8-Unnamed_6
Caption: to the nodes of the final PPI network for each module is provided in **Supplementary Tables 7A–D**  Click here for additional data file
Genes (10): COL1A1, PXN, RAC2, NCOA1, CD44, ERBB3, TGFA, VEGFA, KRAS, STAT5A

Column: Table_1.XLSX-S8-Unnamed_9
Caption: to the nodes of the final PPI network for each module is provided in **Supplementary Tables 7A–D**  Click here for additional data file
Genes (10): HSPA9, HIF1A, SIN3A, GSK3B, CACNA1C, TPR, JUN, VAMP2, NCOR1, SMARCE1
